Gene lists read by software from the paper's tables and supplementary files (Rummagene). Names were converted to human gene symbols, whatever the organism studied; row order is not kept.

Genes (26): ARC SOX17 FGF1 GPATCH11 PLAUR KDM6B FBXO32 IQCJ-SCHIP1 THBD SLC35E4 CCL20 CLCF1 NR4A1 IL11 NPPC DLL4 DUSP5 FAM174A EMP1 EGR4 CNN1 ST3GAL1 FOSB CITED1 NR4A2 TFPI2
Column: MOL2-15-151-s006.docx-1-HIST1H2AD
Caption: Tables S1. Primer sequences for qRT‐PCR analyses. Tables S2. Genes upregulated by NTS in Panc‐1‐3P cells  Click here for additional data file

Genes (29): ZSWIM4 PPM1J TRIB1 TBC1D4 H4C5 SPHK1 EPOP RAB3B DGKD STC1 ZNF266 S100A3 EGR1 CDC37L1 MARCHF4 HIVEP2 AGO2 PIM3 ELL2 KIAA0040 SEMA7A MMP9 HBEGF BIRC3 DOT1L HDAC9 TTC9B SERPINE1 MAFF
Column: MOL2-15-151-s006.docx-1-NAV3
Caption: Tables S1. Primer sequences for qRT‐PCR analyses. Tables S2. Genes upregulated by NTS in Panc‐1‐3P cells  Click here for additional data file

Genes (26): FOXD1 SERINC5 MNMIP1 BCL10 PIK3CD IER3 BLTP3B ERCC1 TNFRSF12A PDGFB FLNC GLIPR1 CCN2 TM4SF1 PAQR5 SPRY4 LIF H3C3 LRCH1 MAP2K3 GIPR CEMIP2 SNCB SOCS1 ARSI ADRB2
Column: MOL2-15-151-s006.docx-1-MCART1
Caption: Tables S1. Primer sequences for qRT‐PCR analyses. Tables S2. Genes upregulated by NTS in Panc‐1‐3P cells  Click here for additional data file

Paper: PMC7782081
